Paper: PMC13537147
Source: Rummagene, which extracts columns of genes from supplementary tables. Genes are given as human symbols even where the study used another organism, and not in the table's order.

Column: ciag005_supplementary_data.docx-0-Unnamed_0
Genes (7): IL2 CXCL9 VEGFA SLPI PLAU CD3E GBP5
